Gene lists read by software from the paper's tables and supplementary files (Rummagene). Names were converted to human gene symbols, whatever the organism studied; row order is not kept.

Genes (134): ACSM2A ACSM2B ADAM9 ADH1A ADH1B ADH1C ADH4 AFM AGXT AHSG ALB ALDOB AMBP ANG APOA1 APOA2 APOA5 APOC1 APOC3 APOF APOH ARG1 ASPDH AZGP1 BHMT C12orf75 CA9 CCL16 CDO1 COL1A1 COL1A2 COL3A1 CPS1 CXCL8 CYP2A6 CYP2A7 CYP2B6 CYP2C8 CYP2D6 CYP4A11 CYP4A22 CYP7A1 CYP8B1 DCXR EPCAM F12 F2 F9 FABP1 FBP1 FETUB FLNA FNDC5 FTCD FXYD1 G6PD GCGR GLYAT GNMT GSTA1 HAAO HAO2 HIF1A HJV HMGCS2 HP HPD HPR HPX HRG HSD17B13 HSD17B6 HSPB8 ICAM1 IER3 ITGAV ITGB1 ITIH1 ITIH3 KNG1 KRT19 LAMB1 LAMC1 LYZ MASP2 MMP14 MSC NR1I3 ORM1 ORM2 PCK1 PCK2 PFKFB3 PFKP PGLYRP2 PIPOX PKM PON1 POSTN PPP1R1A PRAP1 RBP4 RBP5 RDH16 RGS1 RTP3 S100A11 SAA1 SAA4 SDS SEL1L3 SERPINA11 SERPINA4 SERPINC1 SERPINF2 SLC10A1 SLC22A1 SLC22A7 SLC25A47 SLC27A5 SLC38A3 SLC51A SPINT1 SPP1 SPP2 SULT2A1 TAT TF THBS1 THRSP TNFRSF21 TTC36 TTR TUBA1B
Column: 41598_2024_74650_MOESM3_ESM.xlsx-Sheet1-Table_S2_Differentially_Expressed_Genes_DEGs_Between_High_and_Low_ADAM9_Expression_Groups

Paper: PMC11531474
